Paper: PMC4806491
Source: Rummagene, which extracts columns of genes from supplementary tables. Genes are given as human symbols even where the study used another organism, and not in the table's order.

Column: 12885_2016_Article_2281.nxml--Gene_symbol
Caption: a low dose of ACFP (5 × 106 g/L ACFP), including 486 up-regulated and **2**  The down-regulated expression profiling of genes related to apoptosis in ACFP-treated human primary ovarian cancer cell in vitroHigh doseBCL-xlAKT1CDC25CCCNB1RAB18ZNF512RINT-1POLHMYLKBCORL1MAP4K4TCF/LEF1MAPK3/ERK1ITGA5PLA2G5C17orf37PSMA1PIK3R5GRK4CYP1A2IGFBP5PINX1GTF2IP1GRK5BAG1UPP1GRK6TNFSF18
Genes (24): AKT1, BAG1, BCORL1, CCNB1, CDC25C, CYP1A2, GRK4, GRK5, GRK6, IGFBP5, ITGA5, MAP4K4, MIEN1, MYLK, PIK3R5, PINX1, PLA2G5, POLH, PSMA1, RAB18, RINT1, TNFSF18, UPP1, ZNF512
